Paper: PMC10605224
Gene lists read by software from the paper's tables and supplementary files (Rummagene). Names were converted to human gene symbols, whatever the organism studied; row order is not kept.

Column: 12944_2023_1930_MOESM4_ESM.docx-0-Gene
Caption: Supplementary Material 4
Genes (25): ABCB4, EGFR, PGR, ABCB1, CERS5, ABCC1, SREBF2, FASN, LDLR, CERS2, HMGCR, SCD, RET, ABCG2, IGF1R, CERS4, ESR1, CERS3, GAPDH, ABCC2, ESR2, ABCC11, CERS6, CERS1, ABCC4
